Paper: PMC7397241
Source: Rummagene, which extracts columns of genes from supplementary tables. Genes are given as human symbols even where the study used another organism, and not in the table's order.

Column: molecules-25-03226.nxml--Gene_Name
Caption: In addition to those compounds, **Table 1**  Protein kinase inhibitor (PKIs) approved in 2018 and 2019 with their respective targets extracted from DrugBank (Uniprot ID extracted from https://www.uniprot.org/)PI3KCAMAP2K1EGFRPI3KCDBRAFNTRK1FGFR1JAK2SYKFLT3ALKJAK1BTK
Genes (11): SYK ALK JAK2 NTRK1 MAP2K1 BTK JAK1 BRAF FGFR1 FLT3 EGFR
